Paper: PMC9271387
Source: Rummagene, which extracts columns of genes from supplementary tables. Genes are given as human symbols even where the study used another organism, and not in the table's order.

Column: ab-21-0199.nxml--Items
Caption: the gene expression of others regulatory factors in fetal peripheral BAT is presented in **Table 5**  Effect of maternal undernutrition during late pregnancy on expression of others regulatory factors in fetal perirenal brown adipose tissueAdipose precursor cell development factorEBF2BMP7BMP4Differentiation promoting transcription factorsPRDM16PGC-1αKLF4Differentiation inhibiting transcription factorsGATA2TGFβ
Genes (6): BMP4, BMP7, EBF2, GATA2, KLF4, PRDM16
